Paper: PMC9481549 (part 8 of 8)
Source: Rummagene, which extracts columns of genes from supplementary tables. Genes are given as human symbols even where the study used another organism, and not in the table's order.

Column: 41598_2022_19958_MOESM1_ESM.xlsx-5_All_RNAs_P13vsC13_FDR_5-Hsa_Gene_symbol
Caption: identified RNAs and read counts for each RNA class are provided in Supplementary data **S1**  Supplementary Information 1
Genes (145): ABCC1, ACKR4, ADAMTS1, ADAMTSL1, ADSS1, AHNAK2, ANGPTL2, ANO7, ANXA8, AOPEP, AOX1, AP2A1, ARL4C, ASCC2, ASPH, ATP10B, BBOX1, BRIP1, CACNG4, CAV1, CD55, CDH23, CDX1, CFAP53, CHD5, COL5A2, COQ8A, CP, CRACDL, CTNS, CTSE, CXCR4, DCHS1, DLL4, DMBT1, DNAJB13, DOCK8, DTX1, DUSP4, DVL1, EGLN3, EGR2, EPHB4, ETV5, FANCM, FAP, FBLIM1, FGF7, FGF9, FOSL2, FRAS1, FXYD5, FZD8, GALNT5, GJB3, GJB4, GPNMB, GPR153, GPR68, GPRIN3, GRK5, H4C1, HERC6, HRCT1, HSPB8, HUNK, IGFBP7, IRF7, KCNK2, KCNN2, LAMB1, LHFPL2, LIF, LRG1, LTBP1, LY6G6C, MACIR, MAGEE2, MDK, MEX3A, MICAL2, MUC3A, MUC5B, MYO3B, NEDD9, NFIL3, NR2F2, NR4A1, NR4A2, NR4A3, NT5C1A, PC, PDE3A, PDGFC, PHGDH, PKP1, PLA2G4A, PROK2, PRR18, PTGS2, PTPRD, PVALB, PXDN, RAB11FIP5, RAB3B, RAI14, RARRES1, RCN2, RFLNA, RFLNB, RGMB, RGS9BP, RND1, S100A9, S100G, SERPINB11, SHF, SHISA2, SLC29A4, SLC36A2, SLC46A2, SPRY2, SRD5A1, STC2, STEAP3, STMN1, SYNJ2, TFPI2, TIMP1, TIMP3, TM7SF3, TMEM229A, TMEM229B, TMPRSS4, TMT1A, TRIM29, TRPV3, VCAN, VSIR, WFS1, WNT7B, XIRP1, ZC3H12D, ZFTA, ZNF300

Column: 41598_2022_19958_MOESM1_ESM.xlsx-6_All_RNAs_P10vsC10_FDR_20-Eca_Gene_symbol
Caption: identified RNAs and read counts for each RNA class are provided in Supplementary data **S1**  Supplementary Information 1
Genes (6): CSF1R, ECM1, HPGD, KRT78, OLFM4, PDE5A

Column: 41598_2022_19958_MOESM1_ESM.xlsx-6_All_RNAs_P10vsC10_FDR_20-Hsa_Gene_symbol
Caption: identified RNAs and read counts for each RNA class are provided in Supplementary data **S1**  Supplementary Information 1
Genes (7): CSF1R, ECM1, HPGD, KRT78, OLFM4, PDE5A, S100A9
